Paper: PMC3589490 (part 2 of 2)
Source: Rummagene, which extracts columns of genes from supplementary tables. Genes are given as human symbols even where the study used another organism, and not in the table's order.

Column: pone.0057886.s006.xls-Upregulated_genes_RNA-Seq-TARGET_ID
Genes (1244): RAP2B FLT1 CCNA2 FPR1 RCSD1 PLEKHG4 TESPA1 TICAM1 HPS3 TMEM255B LTBR ADAM28 GNA15 SCG2 TBXAS1 UBD HAPLN1 LTB4R B3GNT5 CDHR5 ARHGDIB PSMB9 NOTCH4 JPH2 PROS1 NLRC4 HECW2 NDC80 ARRB2 KRABD3 RASAL3 SLC2A3 GAS2L3 PCDH17 NGFR PYCARD SEC24D TOP2A CLEC2B SEMA5B MAPT UBE2L6 RNASET2 KDR OAS1 IKBIP LHFPL2 BTN3A2 SLC6A13 PMM2 ASPM NFE2L3 FPR3 ESM1 FLI1 PCED1B TEX11 SLAMF8 TLR8 TAGLN2 RARRES2 TRAF3IP2 MTCP1 ALDOA CDH23 WDR81 CA9 TSPAN18 PDE1B GALNT14 MYC SAA2 DYSF ADA HEY1 SLFN11 LDLRAD2 CGREF1 TNFRSF9 DERL3 LPCAT1 RHOG H4C8 ASF1B CX3CL1 SIGLEC10 PPP1R13L FCGR2A GJC1 RUNX3 HLA-F TIMP1 CLEC12A GGTA1 TPI1 CD276 PTPN22 MAP3K14 CCL18 COL8A1 DUSP10 CDKN2A P4HA1 SNX10 PRUNE2 PPFIA4 ARHGAP9 TASL FERMT3 LRRK1 AVPR1B HLA-DOB OLFML2A SCARB1 CCR2 NOVA2 HSPB8 ANO4 PIK3R5 NRG3 COLGALT1 TYMS HLA-DOA ASPHD1 IRF7 TNIP1 CD36 POFUT4 PLA2G7 MASP1 CXCR6 HTATIP2 LDLRAD3 NUPR1 CHST15 BUB1 EFNA1 HMOX1 MYO3A ANLN VAMP5 LSP1 SIPA1L2 SAA1 ZAP70 LMNB1 ADGRA2 SLC17A4 AFAP1L1 CYTH4 CXCL9 RDH5 DOCK10 GYPC SPON2 COL5A3 CCDC127 SLC1A4 APOE NEK6 PYGL IRX3 PBK CD48 S1PR4 FCER1G CCL20 IDO1 AHNAK2 HLA-DPB1 TRPV2 CDK5R1 CCL4 CD7 C1orf54 ANGPTL2 FHL1 TTYH3 TMCC1 CHI3L2 BMP1 BNIP3 HES4 CST7 CDC20 IFI30 BIN2 POSTN LILRB4 PTHLH APOL2 SIGLEC1 GBP4 SIGLEC14 RPLP0 ADAM19 TOX2 THG1L CDCA5 BCL2A1 NRP2 SLC17A2 KCNE3 STBD1 CAVIN3 MCHR1 PGF ENPP3 NETO2 NMB GM2A DTL PLEKHG2 CD200R1 MGARP FCRL6 GJA1 PRSS53 NRARP PNCK SLC28A1 TCAF2 CXCL16 ISG20 RGS18 TNFRSF1B CYGB CEP55 PTPN7 LAIR2 PTPRE SLC35G2 FANCI CCDC146 LRRK2 PTTG1 VSIR CHST11 S100A8 CCL5 KCNK3 WDFY4 CTSW SYNM MCTP2 CD1D PCDH12 PLAC8 IFI44 COL23A1 IL10RB TNFAIP3 SQOR CLEC18B PDK1 SDC3 ACTA2 PML HAVCR1 TMEM91 GABRD HLA-DQB2 ADGRE1 SLC17A9 OR51E1 CP RHBDF2 PRAME NUSAP1 TPSB2 CXCR4 TMEM273 RGS14 CLEC7A GDF6 CCR1 AGAP2 CDC6 ACKR3 NCF2 TGFA FASLG STMN3 RASSF5 IFFO1 PPP1R14D CCDC74A CD68 TAP2 AQP9 EGFR APOBR EBF2 CD247 CD3G FCGR2B LILRB2 JCHAIN MYO9B MYO1F TPSAB1 BCO1 VNN2 PCDHB14 IL3RA CD69 ENPEP FCGR1A ACAP1 SAMHD1 RGCC VEGFA APOL1 CDCA2 TMEM92 PHYKPL SEC61G RNF145 CSF2RB ARHGEF6 TAPBP IL21R F2RL3 APBB1IP CYP3A5 CLMB DOK1 NCF1 LCK MILR1 STX4 CD70 TMEM74B HLA-DRB5 GPNMB SIRPG BNIP3L NLRC5 PLAUR CENPF COL21A1 SCN9A TYROBP LYZ GJA4 LIPA GAPDH SLC6A8 STAC3 CSF3R EFHD2 USH1C SHMT2 FBXL16 TUBA1B E2F1 PLXND1 LINGO1 CENPU BTN2A2 TRAF3IP3 CRACR2A CD33 IL4R CD6 MYDGF MALL DIRAS2 BST2 ADAMTS2 MIF TREM2 CPA3 GMFG ERGIC1 IFI16 TCF19 CD44 TUBA3D LAMA4 TMC8 CCDC88B ORAI3 ANG SLC16A3 PCLAF DGKD ADGRE2 COX4I2 GPRIN1 TRPA1 C1QA NRP1 PTPRCAP C19orf33 SPRY1 CRTAM GNLY ISG15 SELPLG SASH3 NDRG1 TIGIT SPATA18 ITGAX APLN MAP7D2 IL32 AFF3 ADM2 C1QB RELB HLA-E GBP1 KCNMA1 MKI67 TGM2 CD2 RFC2 SIGLEC9 ENPP2 MET FXYD5 DDX41 PFKP COL6A2 CLK4 P2RY12 CD27 KIF4A ST8SIA4 NIBAN1 CD74 C1QTNF6 B4GALNT1 CDCA7L FAM193B CDON VWA1 TMEM200A RASD2 GZMM GIMAP4 CLDN2 GIMAP7 DDIT4 ANKRD37 CD200 OASL GBP2 FSTL1 FAM78A VWF SERPINA1 MMP9 LGALS1 CORO1C RPS19 GIMAP5 GLIS1 CD86 LRP2 C3AR1 SERPINE1 FAS ECSCR PXDC1 SLC39A14 PHKA2 PSORS1C1 HSPB2 SH3BP2 TMEM176B HK2 TMEM140 UHRF1 HIGD1B NNMT SULF2 AP3S1 NOP16 RAB37 PLXNC1 MPEG1 HK3 NFAM1 JAG2 ADSS1 THEMIS2 IFI44L TLR7 WAS ALKAL2 DUSP4 NOD2 BCL6B MAP4K1 CXCL10 CXCL13 DLGAP5 OAS3 GBP5 SEZ6L2 RHOH ANGPTL4 RRM2 RGS1 GZMH CD8B AURKB CDH5 LY86 CREB3L3 TNFSF8 GZMB RPL36A FZD1 FGR CD84 RACK1 EVI2B CCL4L2 FYB1 CDKN3 PLAAT4 APOL6 RGS10 EMP3 CXCL11 SCN1B ADAM8 ATP8B3 EHD2 MYBL2 IFI27 PKMYT1 SCD YBX3 FBLN7 DGKZ SLC43A3 HRH2 PLOD1 ANXA13 IL20RB SACS PLAAT3 SDS LOX CEBPA CES3 ITGB2 PTP4A3 SLC6A3 IL10RA HAUS7 SCARF1 H2AC18 GPSM3 H3C10 SULF1 GABBR1 CCL3 B2M SLC2A14 P2RY13 ICAM1 BTN3A3 DOK2 PRELID2 SLC36A1 SPAG4 CD109 GGT1 DIPK2B CYRIA CLEC18A PALD1 ACLY ZNF395 GUCY1B1 RPL10 HLA-DQA2 TAP1 NXPH4 SH2B3 RTP4 CD300LF RNASE2 LILRB3 SLCO2B1 ETS1 MSC RASA3 SMIM3 C2 PIEZO2 CCND1 ANO1 FGF11 CEP43 NR5A2 SIRPA GUCA2B PRIMA1 UBC GRK5 APOC2 VAV1 CD14 KSR1 GRAMD4 ITGA5 RRAD CDKN2B LY96 TTC39A TNFAIP6 PCDHGC3 PVRIG LGALS12 LST1 SLFN13 IL18BP OSMR CMC4 IKZF1 PHLDA3 HOXA4 CFB VSIG4 GLB1L GPR183 CD72 BID SLC5A1 BIRC7 HILPDA TRPM2 EVL MS4A4A ANXA1 RASSF4 LRP1 COL1A2 MTCL1 MOB3A CD93 IGFBP3 FCGR2C METTL26 ABCB6 CDKN2C ADORA3 GLIPR1 GPR15LG SFXN3 PREX2 PPP1R3C FGG BATF C3 FABP6 SLC16A1 LRRC25 PARVG NID1 PLCB2 IFNAR2 NCKAP1L REG1A NCF4 ALDOC NT5DC3 CD37 SLC47A1 IRAG2 SEMA3F SLAMF6 SLC9A9 CALHM6 RAC2 MSR1 S1PR5 MCM5 FMNL1 SH2D1A SLC1A3 PDIA5 CXCR3 TBC1D10C MMP11 CSPG4 ABLIM3 TNFSF9 BIRC3 MELK TMEM132A MYOF MMP14 LAYN HSPG2 SIGLEC8 C19orf38 PECAM1 CD248 SPARC CDKN1A LAT2 PLK1 PLEKHO2 STAT4 ARID5A OLR1 FOXM1 IRF1 CREB5 CAV2 PDGFD FCN1 INF2 CDH2 PLOD2 PTPRC MCAM ABCC3 DNAH11 COL6A3 FGFBP2 RFTN1 RELT DISC1 FCN3 CD180 APOBEC3F VCAN XAF1 CCL28 SERPINF2 SLC17A3 TNFSF13B ANXA4 OLFML2B ARHGAP42 GPR65 DEF6 TACC3 GRM8 FKBP11 C1orf162 MTFP1 TLR3 HAPLN3 FOXJ3 SEMA6B DOCK2 CUBN GSTA1 CLEC4A PRC1 PPP1R18 DNAJB13 RIT1 FATE1 PRG2 ACSM5 SNAP25 IGFLR1 FGD2 KCNJ2 LTA RNASE6 RAB24 ITK FAP FOLH1 SSPN TMT1B HS3ST2 CDH13 TNFRSF14 RUNX1 ARL4C FCGR3A BTBD16 C5AR1 CSTA IFNGR2 RIN3 RNF149 ADAMTS7 DPP9 PAQR4 TMEM44 IQGAP3 MAF MZT2A MARCKS FSTL3 PROCR FCHO1 ARSL SOD2 CMTM3 CYTIP MAN2B1 JAML ATG16L2 IL4I1 SPRY4 COL5A2 CD96 DPEP2 CD99 GINS2 PSMB8 NLGN1 MEF2C SPN WIPF1 MTMR11 DLL4 PLOD3 HHLA2 CDH6 TSPAN4 PPP1R3B DOCK8 EFNA3 TNFRSF6B FBXO17 TRIM22 EZH2 TRIP13 LGALS9 RPL22L1 TPX2 S100A10 MYEOV FDXR COL3A1 PSTPIP1 EBI3 APLNR SERPINB9 GRB10 RPS2 GTSE1 SAMD3 HPCAL1 SNX20 B3GNT4 C5orf46 CTSS SEL1L3 PFKFB4 ENO2 TENM1 GIT2 SNX33 LDHA PLEK CHSY3 BTN3A1 MLKL QRFPR GZMA SEMA6A TCIRG1 STK10 COL4A1 CEMIP2 LY6E UGT2A3 HSF4 SIRPB2 SLC15A4 APOC1 BATF3 ADAP2 SIT1 C4A P4HB P2RY8 BTK CTHRC1 AXL TAGAP IL2RB SHC1 FAM111B EFCAB3 PILRA PLXDC1 H2BC12 PMEPA1 LIMD2 INSR SERPINH1 CCNB2 GIMAP2 COL4A2 IL2RG BTNL9 SLC37A2 FOLR2 EHBP1L1 HLX EMILIN2 ALOX5 NMI ADCY7 ARHGEF39 AEN HLA-DRB1 RHOBTB1 KLRB1 TNFRSF4 STC2 MAP3K7CL CD40 LGALS2 GAL3ST1 TYMP ACE BHLHE41 CYP2J2 APOLD1 COL5A1 ITGAL LZTS1 CARD11 TLR2 JAK3 ALDH3B1 FJX1 NGF MATK RPL36 GMIP LMAN2 DNAJC22 AOAH ADAMTSL4 EDN1 AIF1 MVP HSD3B7 VKORC1 FABP7 ETV7 ACTG2 P3H1 CIMAP1B KCNK9 HCK TNFRSF10B C1QL1 PRDM1 PLD4 LGALS4 VCAM1 TM4SF5 INO80C INHBB TGFBI SLC2A5 CHIT1 SAP30 FANCA COL1A1 RNASE4 PDLIM1 TAF1D NFKBIE ITGAM TRADD ABCA1 CD8A HLA-G HFE P2RY1 LILRB1 SMOX SPARCL1 HMCN1 KLRK1 CD3E RGS19 CD300C FN1 SLA ALPK2 PNMA2 RASSF2 CHST13 PCSK6 EOMES HLA-DQA1 TRIM15 SPI1 CFAP96 TUBA1A SLC29A4 WDR54 SMPDL3A ADM GRIK3 PLK2 FKBP10 FCGR3B SLAMF7 SIRPB1 PIMREG PAG1 N4BP2L1 FABP5 PRF1 TM4SF18 SLC2A1 LRRC75B CDC45 NUDT1 EVI2A MNDA ICAM3 EXOC3L4 IL12RB1 ARHGAP25 TRIM9 GZMK SPINK13 SYNPO BAX COL15A1 RIN1 CDK18 PPP1R3G MFNG P2RX7 CSF1R BBC3 TMEM176A STAMBPL1 CLEC2D EIF4EBP3 TMEM45A HCLS1 RFLNB ERO1A PGK1 MGST1 EDA2R MCUB BAZ1A APOBEC3H CORO1A TREM1 TRAT1 SCGN CLEC5A PLIN2 VIM MS4A7 CASP1 DTX2 P4HA2 CYBB ADRA1B ABI3 EXOSC5 ADGRG6 CTSZ GPR4 CX3CR1 SLC2A2 ITGA4 ARHGAP45 SIGLEC7 BIRC5 LPAR5 MAP7D3 UBE2C BARX2 DEPP1 EIF4EBP1 DLX5 CDH4 ARPC1B TRIM14 GAPT SLC15A3 PSMB10 FCMR MAP4K4 POU5F1 UNC5B ARRDC2 HAMP AIM2 LAIR1 HVCN1 HLA-B SPSB1 KLHL6 ARHGAP22 AKNA TGFB1 LCP2 AGT ADAMTS4 MS4A6A KCNE4 HEYL UNC13D CD52 EMB EGLN3 ANGPT2 ABCG1 CAPN15 PYHIN1 CD53 SH2D2A LGI4 HLA-DQB1 SH3PXD2B C1S P4HA3 CLEC14A TNFRSF1A CD163 HLA-A CYBA RCN1 TMSB10 PXDN GAL3ST4 POGLUT2 HAVCR2 RAB42 HLA-DMA NKG7 ALOX5AP CDHR1 NPTX2 SLC41A2 SLC37A4 DARS1 DDB2 CD5 LPXN SCN4B MYO15B LILRA2 PRAM1 CSF2RA MYO1G CCR6 IL7R FRZB HLA-DRA LILRA6 TIPE2 MICAL1 IL16 DEGS1 C1QC DOK3 LRG1 OAS2 TLCD3A HCST SLC11A1 KISS1R KIFC1 CASP4 ADAMDEC1 ARHGAP15 APOBEC3C RIMKLA CEBPB PRDX4 SLA2 DCLK1 GRAMD1A ACAN S100A9 PLVAP TRIB3 CAV1 GPR176 CARD16 PGGHG VWCE ACAD11 DOC2A IGSF6 MAPRE2 PLA1A GJB2 CD300A CD3D LCP1 HLA-C PLEKHO1 ATP11A HLA-DMB LAG3 CD4 LAT TBX15 KIF20A VASH1 HLA-DPA1 CES4A LOXL2 LAPTM5 OSCAR ELMO1 RGS5 CCR5 ANXA2R APOBEC3G CKLF PREX1 HSPA6 RHEX YEATS2 SLC27A3 XCL2 INPP5D NOL3 PGBD5 GPR34 STAB1 COXFA4L2 IL15RA FSCN1 ARHGAP30 CLRN3 CLEC18C EXOC3L1 PCDHB10

Column: pone.0057886.s010.docx-0-
Caption: 8 of these genes were associated with survival independently of age, grade and pT (**Table S8**)  Results from univariate and multivariate Cox’s proportional hazard model analysis of all prognostic factors for overall survival in K2 (expression microarrays) and TCGA (RNA-Seq) populations identified in SignS analysis. (DOCX)  Click here for additional data file
Genes (50): CCNA2 ARAP3 LDB2 SNRK EFNB2 HMMR KIF14 CD34 ADCY4 HJURP PTTG1 JAM3 SOX17 AURKB PRC1 CEP55 SH2D3C ADGRF5 CDH5 UBE2C TMEM204 CENPF SPC24 CDC20 CCNB2 TTK UBE2T S1PR1 KIF23 ESAM JAM2 CDCA8 CKAP2L CLEC14A KIFC1 RASIP1 DLGAP5 KIF20A FAM110D TOP2A TPX2 KIF2C NCAPG KIF11 CYYR1 ASPM CDCA5 CLEC1A BIRC5 MELK

Column: pone.0057886.s003.xls-Downregulated_probes-TARGET_ID
Caption: Hochberg (BH) false discovery rate (FDR) adjusted p-value <0.05 for the paired t-test comparison, **Table S1**  Complete list of statistically significant differentially expressed probes (FDR-adjusted p-value (BH) <0.05, FC ≥2) in ccRCC as compared with adjacent non-tumour tissues in Czech Republic (K2 series)–whole-genome expression profiling using microarrays. (XLS)  Click here for additional data file
Genes (666): NICN1 MYH10 SULT1C2 SLC22A6 TTC38 SLC22A11 PRAP1 SUCLG1 ANPEP AFM PDZK1 AP1M2 KHK ALDH3A2 DBT PXMP2 EMX1 ABCA8 COL4A5 TLN2 TYRO3 KL SCD5 PCK2 WNK1 CDHR5 GALNT11 KLK6 PAPPA CA2 ACADSB TUBAL3 TM7SF2 CPN2 SLC7A8 ACOT1 SLC23A1 ASS1 SFXN2 GCHFR MYL3 FAM107A CRYAA PLLP ALDOB ACSM3 FMO4 HYAL1 ACP3 NME5 ERP27 AIF1L ANK3 SLC5A2 GLYCTK SLC39A5 SLC16A12 FOXC1 FAM171A1 ALDH4A1 PRODH2 LDHD ALDH7A1 ATP5F1A CTSV ECHDC3 CRYL1 FMO1 FREM2 FOLR3 GPT2 CDC50B MT1A EPHX2 COLEC11 TGFBR3 GLRX5 CD5L HSPA2 AKR7A3 WDR72 FMO5 AOX1 CMTM4 LZTS3 IL33R AGMAT GLYAT ZGPAT ATP1B1 COL4A3 OVOL2 PPARGC1A SELENBP1 ADGRV1 ECI2 SLC9A2 RBM47 TRIM6 MT1F CLDN19 HPD CXCL14 FOLR1 SLC5A12 SOST QPRT DHRS4L2 MYOM2 GGH HOXB5 F11 CASR SCN2A CMBL SLC34A1 INPP5J HRG GPC5 SOWAHA C7 CEL AQP2 CHDH ALDH6A1 RIDA TACSTD2 GPD1L SUCLG2 PFKFB2 CRYM ACSM2B COBLL1 ARHGAP24 CLTRN WNK4 UQCRC1 ARG2 PTGDS MYOM3 KRT7 UGT2B11 ATP6V0A4 NTNG1 PEBP1 AMT MST1 CA4 GPC3 LIME1 NELL1 PCYT2 SLC5A11 UGT2B7 MCCD1 RDH12 SLC7A13 ACE2 KCNK5 USP2 UPP2 PIPOX FAM20C SLC60A1 SFRP1 ACSF2 RHBDD2 HIBADH A1CF G6PC1 HMGCS2 PTGER1 CYP4F3 ADHFE1 DDAH1 PDE1A QDPR VAV3 L2HGDH CYP8B1 PBLD PRR5 MECOM GPT DHRS11 FXYD2 STRADB AFMID GPX3 MT1G TSPAN8 TJP3 UGT2B10 TMT1A ALB ANGPTL3 PDGFRA DEFB1 ACMSD HAO2 SDC4 SCNN1B TM4SF5 EHHADH PAX8 DUSP9 DPYS GGACT MAL2 PPP1R1A ILDR1 FGFR3 EAF2 KCNJ15 SLIT2 SUCNR1 PARM1 UMOD AGXT2 KCNJ1 CTXN3 LRRC19 DNASE1 MT1M ABCC6 CAPN3 TMEM125 NDUFS8 BHMT2 AMDHD1 ALDH1A2 ZNF385B DNASE1L3 ST6GALNAC2 AK3 FGF9 SLC16A10 GC HABP4 NEDD4L ALDH2 ADH6 ATP6V1C2 ANXA9 SLC30A2 PROM2 TMEM82 PROM1 TSPAN33 EGF HPGD SLC26A9 MT1X DHRS4 IVD MUC1 CLDN8 RAB17 PPP2R2B FREM1 DIO1 ESPN PRR15L ST3GAL1 PDHB PAH FARP1 TKFC PTGR1 CLDN16 FCAMR PRKCA PLXNB1 TSKU GK SMTNL2 SLC22A2 APOH BPHL CGNL1 SLC4A4 PRRG2 TCF21 PLGLB1 CLYBL GAS1 DDC DHTKD1 COBL TMEM174 PHYH SCIN MT1H ACOX2 TBC1D13 TMEM207 NHERF4 NAPSA FUT6 FBLN1 SLC22A7 PCK1 NOX4 FGF1 CYFIP2 NTN4 GRHPR CLDN2 DHDH GOT1 UGT3A1 MACROD1 SH3GL2 SIGIRR SFXN5 CLPTM1 FBXO21 ANK2 ACAA1 SLC2A4RG MTARC2 TUB EPCAM HAGH AGXT TSPAN1 SLC23A3 GCAT GGT6 SLC3A2 PROZ AQP1 RERGL PRLR CAPN5 AHCY ELF5 SLC44A4 AFP CALML3 LPA PRSS8 SLC7A7 RENBP CYP4V2 MME SLC17A1 CRHBP KIF13B PRDM16 MLXIPL ACSS2 RAB11FIP3 ACADM FXYD4 LEAP2 CHGB GLDC ZNF503 PLCL1 MUC13 RAPGEF3 ATP6V0E2 CYP4A11 PHGDH PTPRO HACL1 PKLR RNF150 SAT2 ADAP1 KLK7 PLEKHA6 HSPA12A CHN2 ACY3 EMX2 DACH1 AQP11 HINT2 LHPP SLC13A3 FBLN5 SLC25A25 SHROOM3 TST BEX2 GHITM STRA6 MAOA SLC22A12 HGD TINAG BIN1 SLC25A10 ACAD8 ADH1A ASB9 APOD NPHS2 TMEM139 HS6ST2 GRB14 MAN1C1 MPC1 CSDC2 WFDC2 GOT2 PLA2G4F ECHS1 SDC1 ABHD6 TMPRSS2 FBP1 CUBN GLS IRX2 PPM1H SLC51B DPEP1 PHYHD1 ATP6V1B1 PSAT1 PROC BBOX1 CDKN1C PLG VSIG8 FECH APOE PCCB GLYATL1 CLIC5 ECHDC2 GJB1 RBP5 GSTA1 SPNS2 SPHK2 ABHD17C NAT8 HIBCH CLCNKB DNMT3L CALB1 ETFB IL17RB NAV2 IGSF11 VTCN1 ALDH8A1 NPHS1 LGALS2 PDZK1IP1 CKMT2 ATP6V1G3 XPNPEP2 SEMA3B SDSL SLC22A8 ERMP1 GBA3 LDHB CADM4 ALDH1L1 KCNJ16 ZMYND12 UPB1 SLC25A42 GATA3 CEACAM1 CDH16 UGT1A7 WLS DMRT2 PTPRD TNNT2 TMEM213 GLOD5 RHCG MSRB1 CLDN10 PALM SLC16A5 GALM FRAS1 RTN4 GSTO2 ADAMTSL2 REEP6 FLRT3 MTTP D2HGDH PCCA LRRN2 SLC12A1 SLC13A1 PDXK RBP4 CYP27B1 HEPACAM2 SORD DNER HOXB8 GSTM3 PIGR CYP4F2 SLC33A2 AKR1A1 ATP5IF1 GDPD3 AZGP1 RASD1 FAM151A SUOX RAB29 SLC5A10 LAMTOR5 UGT1A9 PAQR5 ABCB1 CA10 CYP26B1 LRP2 TFCP2L1 TFAP2A UGT1A10 HADH FAM167A BEX1 TAGLN3 UCHL1 SHMT1 FTCD ARSF MT1E AIFM1 PEPD ACSM2A FUT3 ALDH5A1 KIF12 KLHL3 PHB1 PCBP2 HDAC6 SLC16A9 MCOLN3 KLF15 GPD1 MOXD1 DCN GAD1 TMEM178A HSD11B2 RGN C5 AQP6 ALPL PVALB UGT2B17 SLC7A9 LAD1 ENTPD5 OLFM4 RAB25 PTH1R WWC1 SLC2A2 PLCH2 GCGR TUBB2B ALDH1B1 DNAJC12 APEH HIGD1A PLCXD3 IQGAP2 ADH1C MSRA NDRG2 DCXR NR3C2 PLAT AUH PCYOX1 PRKCZ ACOT11 DDN SLC47A2 HMGCL SCNN1G DAO NQO2 SLC4A1 GSTA2 ACOT7 ABHD14A EFHD1 APOM FAM3B PC MIOX PPP1R16B GATM SUSD3 PANK1 SHBG TCEAL2 ATP1A1 ABAT MAP7 GSTA5 HSD17B8 CGN SERPINA5 ERBB2 SPINK1 SLC26A7 ACY1 FAAH IYD ACO1 HPN GP2 PTGER3 OGDHL GABARAPL1 ACAT1 PCSK1N RALYL PLPPR1 MARVELD2 CTSH SCNN1A ASAP3 RALGPS1 SUSD2 PCP4 SLC36A2 SOSTDC1 BHMT CLCNKA DMGDH RAP1GAP MYCN PFN2 SLC27A2 SORCS1 TPMT TFAP2B ACOT2 ESRRG KNG1 GPHN ALAD HDHD3 ENPP6 RASL11B SLC12A3 MARVELD3 SLC26A6 MAL ETNK2 PAQR7 IGFBP2

Column: pone.0057886.s003.xls-Upregulated_probes-TARGET_ID
Genes (554): C3 COLGALT1 RNASE6 APOBEC3G MNDA SHMT2 ANGPTL4 FBLN2 P4HB CP CXCL16 NUSAP1 PABPC4L EHBP1L1 GLIPR2 GZMH SNX10 NMB CAV2 FPR1 NNMT CD1D ITGB1 PHKA2 ENTPD1 SH2B3 ZYX SCARB1 TUBA1B GBP1 EMP3 GPR183 LY86 CYBB COL5A2 CD247 MARCKS ITGB2 FHL1 TUBA1A CDK18 NOTCH4 IL10RB FCGR2A C1QB C1S C1QC CALCRL PARVG CXCL9 ANKRD37 OAS2 HLA-DRA GPR4 EOMES TGFBI UCP2 ADSS1 PSMB9 ADORA3 TAPBP EFHD2 IL10RA LHFPL6 SERPINH1 SRGN PFKP PYGL PGF RASSF2 ITPR3 ARHGAP25 SLC15A4 TMEM44 LHFPL2 GZMA PLIN2 SPAG4 PPP1R18 STC2 APBB1IP TM6SF1 ADCY3 DOCK10 RAPGEF5 TMSB10 NCKAP1L SPI1 BHLHE41 HSPB8 SIPA1L2 ADAP2 RGS5 FGR PLEK ENO2 RASAL3 GIMAP7 HLA-DQA1 LAMA4 CD48 PRDM1 IDO1 DIRAS2 PGAM1 COL5A1 HLA-E BIRC3 LPAR5 EGLN3 KLRB1 FGG TOP2A EMILIN2 SLC1A3 HES4 PLAC9 ECSCR GZMK SIRPA STAT1 IL2RB PDLIM1 RPS2 APLN RUNX3 CDH6 CSF1R SLC29A4 STAMBPL1 VASH1 ENPP3 PXDN STMN3 NOL3 CD86 FGD2 HLA-DMA LGALS9 CYP2J2 BCAT1 HTATIP2 EVI2B PGAM4 TUBB COL4A1 CD2 NT5DC3 CCND1 YEATS2 IRF1 FSTL1 VEGFA IFI16 TCF4 HFE HLA-DPB1 VIM CTHRC1 ACKR1 SPINK13 CALU HLA-A CXCL10 CHST15 GAL3ST4 F2R UBE2C ITGAX INHBB P2RX7 SULF1 AHNAK2 CD14 CD36 APOLD1 PNMA2 GLIPR1 EDNRB CDCA2 NRP1 PDGFD GYPC RCN1 GBP5 RAC2 LGALS1 RPS15A PTGS1 LXN GIMAP4 TIMP1 HLA-DRB3 COL8A1 GRAP ALOX5AP COL4A2 TRIM22 GIMAP6 HEYL CRIP1 PDLIM3 C1R IL20RB HLA-DPA1 COL1A2 RGS1 HLA-F TLR7 KRABD3 SERPINE1 CD68 LCP1 PKM JCHAIN ISG20 C1QA CX3CR1 OSMR IRF8 CD93 AXL ADGRL4 GBP2 SEL1L3 ARHGAP30 SPARC S100A9 RBMS1 MEF2C TNFSF13B MS4A6A TPSAB1 CSF3R RHOG TM4SF18 SPRY4 CD53 HCST CSPG4 AP1S2 PFKFB4 LAMC1 LOX VCAN VCAM1 COXFA4L2 ACVRL1 SLA HLA-DQB1 ACKR3 IRX3 DPYSL3 PYCARD EHD2 HLA-DOA MMP9 ADA RPLP0 ITPRIP ARHGAP9 BTN3A2 DYSF CD37 TNFRSF1B TRIM9 MARCKSL1 ALDOA ERO1A NFE2L3 CANX PNCK FPR3 BIRC7 IGFBP3 MYADM ANXA1 ADGRE2 SPARCL1 PLVAP GJA1 SIGLEC10 BTN3A1 KCNK3 EDN1 SLC2A1 MLKL FABP5 CCL20 GPSM3 LYN UHRF1 SLC15A3 TLR3 PTPRE PCDH17 MSC FABP7 MYOF EDNRA GMFG CDKN1A TUBB6 PLOD3 TGM2 SEMA5B HCLS1 SPRY1 WAS TYMP P4HA1 FSCN1 MPZL2 RNASET2 PPP1R3C ESM1 COL23A1 MAFB NOTCH3 GJA4 CMTM3 MFNG ELMO1 IGLL1 RGS10 KCNMA1 RNF145 RARRES2 SEZ6L2 IFI44L SLC2A3 UBE2L6 ABCG1 MTCP1 CYGB PMEPA1 TPM1 GNG11 TNFAIP6 GPNMB PCED1B AQP9 HLA-DMB LILRB3 COL6A2 ABCC3 SCD CD44 GRAMD4 HMOX1 CAVIN3 F2RL3 GNLY ADM PSMB10 IL18BP CEBPB TNFRSF6B FCER1G PTP4A3 CD52 SOD2 NPTX2 TGFA CEMIP2 CLEC14A SLCO2B1 CD248 CAV1 QSOX1 ARPC1B FERMT3 HSPA6 IL32 AKR1B1 CD74 FBXL16 ACTN1 CDH13 ACTG2 DOC2A CASP4 NETO2 LY96 OLFML2A COL6A3 APOC1 MYC TNFAIP3 GAPDH NCK1 TMEM91 EGFR TSPAN13 SCGN BTK LAPTM5 SLC6A3 RHBDF2 CSNK1E TAP1 CD300A DEGS1 PMP22 SLC38A1 CD34 FJX1 ELF4 ADA2 GAL3ST1 CSF2RA TLCD3A SLC9A9 HLA-G SLC16A3 GPR34 HLX COL15A1 FYB1 NUPR1 SLC27A3 NIBAN1 HLA-DRB4 H2BC12 PGGHG RNF149 PAG1 EPSTI1 ABCA1 TNFRSF4 SLFN11 HEY1 TRAF3IP2 ZNF395 IFI27 HLA-B CCND2 INPP5D PECAM1 SFRP2 PLOD2 ANXA2 LST1 VAMP5 LDHA ALDOC P2RY8 ARHGAP15 CYTH4 CORO1A NTM GBP4 PLA2G7 TBXAS1 ANGPTL2 COL3A1 S100A10 CKLF ARL4A IFNGR2 KSR1 TRIB3 HSF4 OLFML2B MALL UBD ASAP1 WIPF1 TYMS PRKCH PRC1 TUBA1C FRZB ISG15 FABP6 CCL5 CXCR4 GRK5 ITGA5 ETS1 TAGLN2 SSPN GUCY1A1 PSMB8 FXYD5 TMEM140 MCUB NKG7 ENPP2 PRDX4 BNIP3 COL1A1 RAB31 RGS19 HLA-C JAG2 PPFIA4 SAP30 SLC17A4 ARHGEF6 FNDC3B TYROBP VWF PTTG1 CD3D FCGR1A RASD2 PLEKHO1 CPA3 YBX3 AIF1 SLC43A3 CD99 DDIT4 ANGPT2 YWHAH CD8A TMEM45A ADAMDEC1 STING1 SLAMF6 PTHLH LIPA KCNJ2 ALOX5 DOCK2 LYZ CD70 PCLAF UGT2B7 CFD COX4I2 MS4A7 CDH5 ANXA4 ARHGDIB CD163 HK2 THBS2 KISS1R CCL4L2 CHSY3 PDIA5 CASP1 ANO1 CPE ST8SIA4 IL7R CHSY1 RUNX1 CA9 CES4A TNFAIP8 IFI44
